Source: Rummagene, which extracts columns of genes from supplementary tables. Genes are given as human symbols even where the study used another organism, and not in the table's order.

Genes (48): MGP DPP4 EBF2 PDGFRB CTCF GPM6B NT5E OMD ATF4 CD19 PLAUR THY1 HMGA2 CD86 CD47 CD36 PDCD1LG2 RUNX2 ID4 CEBPB JUN CCNA2 KIT COL11A1 MKI67 TRPS1 CD274 MAFF PTPRC PBX3 MYBL2 SCX E2F1 CD14 CD44 TOP2A GAS1 CD248 E2F8 CD200 CD80 GPNMB CD34 PPARG IFITM1 NGFR SP7 MCAM
Column: ijms-25-08712.nxml-Table_1-Unnamed_0

Paper: PMC11354465
